Source: Rummagene, which extracts columns of genes from supplementary tables. Genes are given as human symbols even where the study used another organism, and not in the table's order.

Genes (43): RPS26 TCP1 RPL4 RPL17 NMT1 PSMA3 RPL6 CCT6A CCT3 NDUFS2 HNRNPU PLGRKT DDX1 PABPC4 MAPT RPL31 RPS6 HSPA4 EIF3G NUDT21 RPS11 SCO1 NDUFA10 KRAS RUVBL1 VAPA RPLP0 RPL18 CCT7 RPL7 SNRPA HSPA1B RPL21 EIF4A1 EIF2S3 RTRAF EEF2 PSMC5 CHCHD3 PABPN1 IARS1 ARF4 HMGB1
Column: ACEL-21-e13617-s004.xlsx-Supplemetary_table_5-Unnamed_4
Caption: the tau interactome in WT and I2558 M cells is distinct (Figure 3e; Table **S1**)  Table S1‐S5  Click here for additional data file

Paper: PMC9197405
